Paper: PMC6486691
Gene lists read by software from the paper's tables and supplementary files (Rummagene). Names were converted to human gene symbols, whatever the organism studied; row order is not kept.

Column: 13059_2019_1685_MOESM3_ESM.xlsx-Gene_expression-Symbol
Caption: by circβ-catenin were significantly enriched in the Wnt/β-catenin pathway (Fig. 4a and Additional file **3**)  Table S2. The RNA expression profile for deregulated genes after knockdown of circβ-catenin (XLSX 477 kb)
Genes (1587): TRIM61, CRHBP, NPPB, URGCP-MRPS24, TBR1, ZNF613, H4C3, SOX21, NHS, LRRC7, RSPH1, FOXD4L5, RAPSN, HOXA6, TMEM139, AK8, MYO7B, RGS22, TMC4, HSPB6, VSIG2, POTEI, RIMBP3B, ASZ1, OR2AG2, CRYAB, SHISAL2B, CD40LG, ZNF385B, RBKS, TNNI3, IL23A, ZNF324B, INHA, BUB1B-PAK6, GLIPR2, CDK14, C1orf162, OR52D1, CPED1, MMP3, FAM209B, OR2A42, HGFAC, HOXD9, ASB18, CGB3, PLK3, GOLGA6L6, FOXA3, MAL, EBLN1, ROPN1L, TENM4, HYAL1, RHBDL1, DMTN, APOE, LUM, SLC26A5, LYG1, ALKAL2, TM4SF19, RNF112, TDRD1, SGCD, AVPR2, OPRL1, PRPH, MMP23B, GIP, SLC6A16, FAM47E, NOTCH3, PLLP, ZNF701, CD4, DNAH2, ZNF20, KCNK17, MBLAC1, MAST4, SBK2, TEX12, STMN4, S100P, PRSS16, H2AB1, EXOC3L1, ACOT4, CT47A9, EPX, TMEM61, PGAM2, PCDHGB4, ACTR3C, B3GALT4, KCNH4, CRB2, KCNH1, ARMH1, SLC35G3, ANKRD35, TTPA, NTNG1, LRRC63, ZNF610, ITGA7, USH1C, MSTN, NECTIN4, TSPAN7, EMILIN1, OVCH2, CPAMD8, PPIAL4C, BEX1, PPP1R14D, SDR16C5, CHAD, BCL6B, CDC50B, MSR1, ENO4, ADAM28, NEUROD2, AXDND1, ITGA8, KATNAL2, TSGA10, DNAH7, PLA2G4B, CD72, ZNF578, COXFA4L2, GABRE, SLC15A3, CRYBB2, NANOS3, SH2D4B, WDR49, H1-6, TRIM69, SALL2, XG, PCP2, SPARCL1, BIK, SERPINB11, NUTM2B, CDH15, WNT9A, RS1, GLIS1, SERPINB2, SLC13A4, CT47A5, RPRM, TMEM204, GSTT2, CNTNAP3, FSBP, SH2D2A, SPAG6, PRR4, BST1, CLVS2, PLAC8L1, CCDC152, POPDC2, NLGN1, TLR9, CHRDL2, IGFBPL1, SPDYE1, HSPB8, CT47A10, LILRA3, BSPRY, SPAG17, NME9, CYP2F1, HYPK, C1orf54, NPL, RNF148, RBP2, VPREB3, AGRP, CD80, HS6ST2, RNASE3, ZNF433, HOXA9, TST, MROH6, CCDC74B, EFNB3, SERPING1, LCN15, NBPF6, MYO1F, CCR9, TMEM198, LTB, TFR2, GRIN3B, PLPP6, MYCBPAP, RDH12, PRCD, SNAI2, NFE2, GCNT1, PCDHGB7, B3GNT8, DLG3, SPATA32, PSPC1, CPVL, TRPM2, PATE3, PSORS1C1, KCNK4, CAPN3, GPR17, GRIN1, PPP2R2B, AJAP1, ZNF680, HEATR4, MADCAM1, UCP3, KCNG3, MACROD2, H3C14, KLK14, COL10A1, CNTN4, ANGPTL7, CYB561D2, GPX7, GPC2, MATN3, ADAMTS5, ZNF813, GOLGA6L7, NEU4, TAL1, IHH, KCNJ12, CDH3, KCNJ4, FA2H, PDE6G, LRRD1, AADAC, CHRNA10, IBSP, TSPAN19, SMIM10L2A, PIWIL3, GPR143, CLEC4C, CPA1, CFHR3, CLEC12B, GPNMB, MAJIN, GATA1, FAM151A, SCUBE2, ARL13A, C1QTNF9B, OVOL3, SUPT20HL1, DNAAF1, FAM229A, HAMP, PCYT1B, SPACDR, ACTN3, NANOGNB, ATP5MF-PTCD1, CARD9, GSC, GTSF1, ILDR2, SMTNL1, PLEKHG7, GPR87, CCL15, ILDR1, NODAL, OMD, SLC25A18, CT47A11, SULT2B1, SP5, FBXO36, CYP17A1, CLEC1A, SAPCD1, GPR35, CLTRN, TSSK1B, FITM1, SPINK13, TAS2R4, FAM120C, CCDC144A, NPY4R2, MLNR, KRT20, NT5C1B-RDH14, LSMEM1, PCDHB12, IGFL2, SCNN1G, CASP5, SPNS3, CASQ1, LRRN2, AEBP1, CHODL, B3GALT1, FER1L5, H2AC7, ALDH1L1, COBL, PCDHB8, WNT4, PCDH18, SNAI3, TYRP1, FOXE3, CRLF1, WNT1, MRLN, GRK4, LIPI, SPATA6, SERPIND1, C9orf153, SCGB2B2, C5orf46, CHAT, FRZB, CLDND2, PCDHGA7, TNNC1, FAP, G0S2, C1QTNF9, TAL2, CNMD, STPG2, GRIK2, PRAM1, LTK, RAB40AL, RFTN2, KLRG2, CLIC2, PSG11, TSPAN2, TUBB8, PCDHGC5, ZFP92, CKM, COX7A1, H4C15, MIA2, DEF6, LBH, NUP62CL, KCNS2, FOLR3, VRTN, OVOL1, USP29, EXD1, CFAP97D1, LST1, SULT6B1, PGF, COL24A1, SERPINA3, GOLGA8R, TTC39A, CTSG, RAG1, LY6G6D, HP, UPK1A, REN, UQCRHL, RALGPS1, C3AR1, DKK4, TSTD1, OR11H4, PMEL, RUNX1T1, HOATZ, ADGRB1, POTEJ, PLSCR2, ZNF90, DTNA, TCF24, EDA, RASL11A, RCOR2, NUP210L, WFDC11, CYP2A7, ADSS1, GJB7, NPBWR2, CCDC181, RBM11, TIGD3, PMFBP1, UGT2B4, ZNF91, NHLH1, KCNE2, KRT12, BTC, FABP7, PKD2L1, NPIPB15, WFDC8, CT47A8, FZD9, CLEC12A, SIGLEC16, PTTG2, ZAR1L, ZHX1-C8orf76, TXNRD3, APOL3, PMEPA1, CDHR5, IL17RB, ADRA1D, ZGLP1, TNFAIP8L2-SCNM1, LCNL1, TNFRSF17, TM4SF20, WFDC3, CFHR4, TULP2, PTX4, LPAR5, CD79A, ALPI, MAB21L1, UBE2NL, PPFIA2, WFIKKN1, FANCD2OS, ALLC, OAZ3, PLA2G2D, LEMD1, TEX11, GPR75-ASB3, CNN1, KLF9, ZG16B, RETREG1, MYO5C, CD22, BAAT, TMEM266, CSRNP3, ZBBX, TMEM238, TACR2, FGF22, CTSH, ARMH2, JPH2, GOLGA8O, LDHAL6B, PCDHB3, DNAH9, STMND1, PCDHGA8, PABPC5, LDB2, CFAP161, GAGE13, GRIN2C, ACE, CSAG1, PPP1R42, TEX46, CXCR4, TCAP, RSPO2, ENPP6, SERPINA6, DUOXA2, PTGS1, TPTE, HCAR2, FGF7, ANTXRL, NUTM1, OR52W1, ELN, GIPC3, CYP4X1, SLC22A4, ADAMTS19, FSCN3, TMEM178A, CC2D2B, PGPEP1L, AK7, STX19, QRFP, PRDM12, NRROS, SPDYE2B, ACOX2, SLC4A9, IL24, SYCE3, NR1H4, CIMAP1B, FAM167B, AP3B2, ACSBG2, GAGE12F, SAA1, ELAVL2, BATF2, RASGEF1A, CA14, FABP6, HPCAL4, ETNPPL, HAPLN4, MEIOSIN, OR11A1, GBGT1, LPL, TAMALIN, CCDC13, SLC29A3, TAS2R14, ECM2, KCNS1, NPIPA8, HAL, DHRS3, ACP4, PTGES, FAM9A, SDCBP2, PPL, GABRG1, GOLGA8N, TNFRSF11B, NPIPB6, ABRA, TAS2R43, OTUD7A, SYT3, RALYL, C10orf90, DUOXA1, INAVA, GRID2, ACSM6, ANKRD6, SP9, OR51B2, ARMS2, ISLR2, NXPH3, ADCY10, STK31, P4HA3, GCM1, SOX30, KCTD16, FRMPD3, CD27, ITGB3, ALB, PHOX2A, PHETA2, THEMIS, CCND2, SLC39A2, NIM1K, MMP2, GRHL3, NGFR, SELENOV, EDNRB, TBC1D7-LOC100130357, SLC1A1, TRIM17, TRIM74, TMEM169, KLF1, SLC16A8, ATOH8, C8G, SERPINB10, HNRNPCL1, SCN2A, AFP, FAM131C, P2RY6, TARM1, HDC, TCP11, NELL2, HCLS1, WNT3A, CTRB1, TJP3, PDPN, C11orf91, DDX43, N4BP2L1, ZNF705G, STK32A, CCDC110, HPX, ZNF625, KLHL35, PDCD1LG2, ACVR1C, FBXO16, CCDC190, ZFP28, SPEM1, FNTB, CISH, TMED8, PCDHA6, CRACR2B, MISP, TMEM92, ATOH1, MDFI, ASIC4, FIGNL2, LONRF3, PABPC3, RAB6D, SPANXA1, MAGIX, ANO2, CD86, MYL2, CDKL4, CNIH3, RGR, FCGR2A, RXFP4, CCN6, ANKRD36C, APOBEC2, MDP1, MYLK4, DEPP1, DUOX1, GNRHR, SPRY3, ADAM32, ZNF695, LURAP1L, PCSK6, CALR3, CCR1, TMPRSS7, NCKAP5, DSC1, H2AC12, FCRL3, TFPI2, HAP1, LIPT2, AMDHD1, WNT16, HSPB7, NTRK1, H4C5, EN1, HTR2B, SLC34A1, BAGE, CFAP43, CEBPA, IRF8, NXF3, RTN4R, MYZAP, ANGPTL1, TEDDM1, DKKL1, ATG9B, EPHX4, ENPP3, PTX3, PRR35, PLVAP, KCNJ13, PRSS36, SRL, ITGA2B, TMEM151B, POC1B-GALNT4, TOGARAM2, PPP1R14C, GJA4, TNFSF18, TECTA, KCTD14, PRH2, SH2D1B, ABCG4, PPP1R16B, SP6, AKR7A3, C3orf49, ITGB7, FNDC11, ALDOB, PLEKHS1, BMP2, EPHX3, LILRA6, ANKDD1B, TNFRSF13C, SYN1, GNRH1, CFAP91, PRR15L, CCDC154, MMP11, SOX10, C20orf141, NCF4, ADAMTS18, FOXD4L6, PRSS57, SLC35G6, GAGE4, SLC28A1, CT47A2, RGN, ZNF816, CXCL6, LIPH, ACTL6B, SLC12A3, SLC52A1, ZNF583, ROPN1, CLIC3, TAS1R3, GPAT2, STOX1, HRK, TLR2, DAAM2, H4C14, C19orf18, ACSBG1, PASD1, CDS1, OLR1, H3C15, PTGS2, SPINK5, GAL3ST2, MGAM, HSPE1-MOB4, ANGPTL3, C1QL3, FTCD, CT47A4, CEND1, TPSG1, ZNF141, SSX5, FAM25A, DPEP1, PNMA5, GAGE2D, TRIM55, HPD, RNF43, ITIH3, HSD11B2, SERPINA9, H2AC4, TRH, CEBPD, CPA5, ITGB6, FOXP3, BHLHE41, GAGE12B, MUC4, ZNF443, HID1, PTH2R, IGLON5, H2AC8, TMEM47, ZNF208, ST8SIA6, IL36G, RSPH10B2, LRRC18, PSPN, KLHL21, OTOL1, TLCD4-RWDD3, TLX2, TMEM253, FEV, PADI4, PCDHGC4, ZMYND12, HSPB9, PCDHB14, TAT, PCP4, OXER1, CHN2, GFRA3, CCDC158, RTN4RL2, TSNAXIP1, PALM2AKAP2, FERMT3, PMP2, CLEC17A, TBX15, RFX6, CPXM1, ASB12, BARX2, NME1-NME2, ALDH3A1, ERG, STKLD1, CCDC116, CFAP206, OR2B2, TPTE2, GPR62, RASGEF1C, SPATA31G1, FRG2, LCP1, CCKBR, TMEM119, GUCY1A1, FPGT-TNNI3K, TSLP, SULT1E1, CTXN2, CREB3L3, PCSK9, KCNF1, PRSS27, LCN12, RAB17, ABCG1, NRL, SOAT2, ELANE, CCDC169-SOHLH2, SLC7A9, CLDN11, ELOA2, PCED1B, GAGE7, PLN, INSM2, GAL3ST1, PLAAT4, GLT8D2, SKOR1, KCNK1, CFH, ASIC2, SPATC1, C5AR2, CHD5, RFPL2, SNTN, ATP6V1G3, LUZP2, ATP1A2, PROX2, ERICH6, DCDC1, CUZD1, SYTL1, RHEX, ANKUB1, DYNLT2, ZNF534, LRRC15, ZNF528, CHRNG, PRKG2, KRTAP4-6, PADI3, CLEC4A, RNF224, PARM1, CR1, ASB9, SERPINB3, H2AC6, IQUB, ALOX5AP, SMIM2, SCG2, PRSS21, NIPAL2, PADI2, SYT5, ZNF135, PROC, ZNF502, MYO1H, HYAL3, LINC02210-CRHR1, HOXD8, PIM1, RAB26, FRAS1, ETV2, PRR22, KEL, TAF7L, CNGA4, PEDS1-UBE2V1, MOCOS, SMLR1, RASAL1, PI3, WT1, CYGB, FAAH2, TTLL13, RPL3L, LIPC, MATN4, VAMP8, SLC2A2, ANKRD30B, PDGFRA, PLGLB1, NEURL2, REM2, RBM14-RBM4, SOX15, SGCG, PIK3CG, MIP, KLHL10, RFPL3, GJC3, NFATC2, PHYHIP, MAL2, FZD8, ABCA8, LCE1E, CATSPERE, TXNDC2, CD207, MYLIP, RFX4, LXN, SLC5A10, CTAGE4, NDRG2, NFATC4, CYSLTR1, CHST5, SMIM35, MEX3B, CA9, UNC93A, JAM3, SEC14L3, SHBG, CCDC183, CPA3, KRT32, CD7, ZFHX3, OR6A2, CPZ, CAMK1G, WNT2, TMIE, DRC11, SPMAP1, USH1G, FTCDNL1, ZNF875, INSL4, TERB1, PCSK5, EFNA2, OR2AE1, PRAC1, TGM4, NPW, DUX1, H3C4, SYNJ2BP-COX16, PDE1A, GATA5, RAB19, STAT5A, OR10Q1, ARG1, TAS2R13, HBE1, DNAJB13, FCGR2C, C7, CDRT15L2, SERPINB5, ELF5, RAB41, BST2, BTBD16, GABRR1, TUBA3C, AZGP1, CT47A1, SCN9A, NPAP1, PCDHB10, TSGA10IP, UBAP1L, KIAA0408, APOF, AFM, CA7, NPY4R, VMO1, MMP10, RIMS1, MYO1A, GRAP, FAM25G, KRTAP4-12, RPH3A, SLC11A1, SEPTIN4, CLEC2B, RNF103-CHMP3, THNSL2, LIMS2, JCHAIN, FAM90A10, BMF, IL18R1, HNF1A, LEP, FOXO6, SPEF1, CDH20, CDON, GNG13, SPRY1, RDH5, RASL11B, SPMIP9, MATN1, PGBD2, CCL3, SSUH2, PCDHB15, SSX1, RNF183, TIGIT, PTGER2, SLC16A14, RPGRIP1, MOB3B, TDRD12, XKR6, BLOC1S5, XPO4, ZSCAN5A, DIRAS3, GABRG3, PNCK, NR0B2, TAS2R30, FES, TSPAN16, HOXD3, ADORA2A, SPATA12, SPATA6L, SGPP2, NIBAN3, STPG4, MUC13, ZMYND15, ACTL10, ALDH2, ZMYM2, PVALB, ZNF836, SLC10A1, CRYM, FAM107A, MEIG1, IGFALS, SLC2A9, TEX101, SLC22A13, ESPN, ASPRV1, BARHL1, GALNT9, PRDM14, IQGAP2, TMPRSS6, MORN3, ASB5, PPEF2, ACTBL2, ABCC11, KCNA5, BTBD8, CDRT15, ZNF823, C20orf144, ZSWIM5, MAPK10, IL17B, AIRE, NLRP6, CYP26B1, UGT2B10, FUT5, TIMP3, LRRC36, KRTAP5-9, SCT, FEZF1, FLRT3, ACMSD, CFAP144, LY6G6C, C19orf38, SLC25A52, SMIM18, SLC6A17, VWA5A, DNAI1, CRYGS, PTPN6, JMJD7-PLA2G4B, CLDN20, H3C2, HSD17B13, PACRG, FBXW12, MYRFL, TTC9, RSAD2, C1QTNF1, UCN2, KCNK7, GDPGP1, GAL3ST4, KLRC1, SKIDA1, ZNF560, LGALS9B, SYT17, H2BC3, CPSF4L, DNM1, NHERF4, ASPDH, NPPA, CNTNAP2, ACSL5, GABRD, USP2, NAPRT, VAV1, GJA9, H2AC21, TM4SF4, NOTCH4, ZNF396, CPB2, TP53AIP1, EMCN, TTC22, MT1F, PHOSPHO1, CT47A3, NAT2, SLC47A2, SOWAHB, IGSF9, YPEL2, SHE, LAPTM5, BDH1, CD28, EPHX2, MAGEA12, MAB21L4, VAV3, ETV7, FAM9C, ANKRD61, ADH1B, LRRIQ4, STAB2, UNC5A, EVPLL, DRC12, CIDEA, SERPINI1, MYO15B, KLHL31, NTSR1, MUC6, CHRD, EEF1AKMT1, SPAG8, TRIM50, SLITRK6, HYDIN, MAP1LC3B2, KLF14, FXYD1, CCNP, RPRML, BTNL9, KSR2, HLA-DRB4, ZCCHC18, PRG2, PPM1J, FSIP2, ANGPTL8, FETUB, NECAB2, P2RY4, ZFPM1, ANXA9, NXPH2, EGR4, BTBD18, PLB1, KIAA1210, GRID2IP, CDYL2, ZNF730, ZNF736, TH, POF1B, RNF212B, C9, CT47A12, WFDC1, IP6K3, NRTN, CCDC126, ZNF564, ITGA9, ATP12A, DOCK11, DPEP3, BTLA, ZNF311, CXCR3, CTAG2, RGPD2, CATSPERQ, DGKI, RNF113B, NEFH, CD200R1L, HLA-DOB, LIPJ, CA3, IQCF1, LY6G5C, TBX4, LSP1, CPO, HAPLN2, BCL2, LDHAL6A, CLDN6, CLEC4F, AKR7L, C11orf16, CYLC2, HGD, KLRF1, CPLX4, ZNF845, CSNK1A1L, HCAR3, YPEL3, INSC, FAM90A1, RNF152, ITIH2, CNTNAP4, SH3BGR, RTL9, PLEKHA7, MESP2, CYP2D6, CCL27, DUSP9, NR2E1, ZNF415, CFAP184, AIF1, POU2F3, KRTAP4-8, TIE1, DHRS9, CD34, OGN, NOXO1, TGM5, ADH6, COL4A4, ISM2, SPDYE2, DNASE1L2, SNX10, CPNE5, SPMIP3, PRSS8, DLG2, SERPINF1, PDK4, RNF180, ABLIM2, NR5A2, INSYN1, CACNG7, LYRM9, HIPK4, OR2H2, HEPHL1, SPDEF, LRRC17, CCR5, UNC13A, EDAR, SLC16A10, SRMS, HAS2, FRMD1, ADRA1B, C1QTNF4, MS4A4A, UBD, GGTLC1, MTUS1, MROH8, JAKMIP3, RGPD6, XAGE2, ZNF585A, PLA2G1B, FGF17, IGFL4, RLN3, CAMKV, NKAIN2, KCNH5, PLAAT2, AVPR1A, VAX2, SYNE4, IL19, DOK3, LINGO1, KRT13, FAM186B, SMC1B, C1QTNF2, SLC26A1, CELF4, MMP21, HSD11B1, LEF1, FCER1G, RASL10A, BAGE5, GMNC, CORT, LHX9, ZCWPW2, NPM2, ASMT, P2RY11, KANK1, NRN1, PROCA1, PRR36, C14orf39, PTGIR, AKR1C3, IGF2, SHISAL1, PRSS37, GPC5, TREX2, SAA2, TMC8, CIMIP1, RBPJL, SNX15, OR2A7, TNFRSF8, TGIF2-RAB5IF, FNDC7, ZDHHC22, LGI3, SLC39A5, SLC2A3, C4BPA, NUTM2G, VWA5B2, CT83, TSSK2, ANKRD53, FCRL2, GPR68, CTSW, CFAP58, SLC7A4, CPN2, ICAM2, ADTRP, TLL1, CYP2J2, AS3MT, CXCL1, TEX19, H4C9, NOTUM, CLSTN2, VNN2, C6orf118, ACRV1, TMEM88, KRABD5, SAXO2, MILR1, CAMK2N1, SCN1B, STARD6, OSCP1, ARMC2, MFSD2A, SLC27A3, RPS6KL1, SCN11A, CLEC5A, C3, DCAF8L2, RASEF, SPRY4, KTI12, PLIN1, TEKT5, PDE8B, MCF2, NSUN7, F2, MAGEA11, MKRN3, C8orf44-SGK3, IL37, INSL3, ATP6V0D2, RHOV, H2BC26, EPO, TOX, FOXI1, DYDC2, ZNF182, KRT79, KBTBD8, ADAM21, KLK2, GCSAML, MUC15, PNPLA5, KLK4, CXCR5, SLC38A5, PTPRC, SUMO4, CHI3L2, ESAM, C5AR1, TTC36, GABRA2, INPP5J, MFNG, DACT3, CELA2A, SULT1A4, TUBA3D, EFHB, KLF8, VSIG8, CST7, PNLDC1, OVOL2, LILRB2, ATP6V1B1, IL9R, KCNG2, GNA15, BTK, PGM5, REEP1, CYP11A1, DISP1, EPCAM, COL15A1, ALAS2, TMPRSS5, MMP28, BOLL, RAB33A, SKAP1, TEX29, ZNF853, VIT, SPINK4, DENND6B, RTP4, CYP26A1, CHRM5, PCK1, NBL1, GRAMD2A, HCST, CHGA, FXYD7, EPB41L3, FOXD4L1, LRRC26, CTAGE1, FAM222A, CSF3, INO80B, KCNH6, TENM3

Column: 13059_2019_1685_MOESM1_ESM.xlsx-Wnt_pathway_gene_list-Unnamed_1
Caption: In terms of the pathological importance of Wnt/β-catenin pathway in hepatocarcinogenesis, we selected **1**  Table S1. A gene list of 143 Wnt pathway-related genes and their corresponding circular RNAs (XLSX 34 kb)
Genes (142): DAAM1, FZD1, PRKACG, TBL1Y, FZD8, CSNK2B, CCND3, CTNNBIP1, NKD2, VANGL1, FRAT2, SIAH1, GPC4, WNT6, WNT16, CSNK1A1, PLCB4, SENP2, RBX1, SERPINF1, DVL3, PRICKLE2, NKD1, CTBP2, FRAT1, PSEN1, PRKACB, CUL1, PPP3CA, CCND2, WNT7B, CXXC4, WNT3A, LEF1, PPP3CC, WNT10B, WNT2, NFATC3, BTRC, SOX17, RAC2, WNT3, PPARD, CSNK2A2, SMAD3, PPP3R1, WIF1, SFRP1, EP300, FZD9, CAMK2G, NFATC1, MAPK8, PORCN, NFATC4, NLK, GSK3B, CREBBP, PLCB2, NFATC2, DAAM2, CCND1, SKP1, PLCB1, PPP3CB, WNT5A, PLCB3, PPP3R2, INVS, CAMK2B, FZD10, CACYBP, RAC1, LRP6, WNT2B, APC2, TCF7, RUVBL1, CSNK1A1L, ROCK2, CTNNB1, CSNK1E, RHOA, TBL1XR1, PRKCB, FZD2, WNT11, TP53, AXIN1, WNT8A, LRP5, SFRP2, AXIN2, BAMBI, MAPK9, FBXW11, MAPK10, NOTUM, CAMK2A, WNT7A, FOSL1, WNT8B, FZD3, PRKCA, PRICKLE1, PRKCG, APC, MYC, SFRP4, TBL1X, TCF7L2, FZD7, FZD6, SMAD4, SFRP5, MAP3K7, JUN, DKK2, PRKACA, FZD4, VANGL2, DKK4, CAMK2D, WNT10A, WNT1, SOST, WNT5B, TCF7L1, FZD5, CHD8, CSNK2A1, CSNK2A3, DVL2, RAC3, WNT9B, DKK1, DVL1, WNT9A, CER1, MMP7, CTBP1, WNT4

Column: 13059_2019_1685_MOESM1_ESM.xlsx-circRNA_from_Wnt_pathway-Gene_symbol
Genes (48): INVS, ROCK2, MAPK9, AXIN1, SENP2, APC, NLK, DVL2, AXIN2, CSNK2A1, CHD8, CUL1, TCF7L2, FBXW11, CREBBP, CTBP2, PPP3CC, LRP6, TBL1X, CTNNBIP1, DVL1, CSNK1E, SMAD3, GSK3B, LRP5, PSEN1, VANGL1, NFATC3, PRKCA, CTNNB1, SMAD4, DVL3, CAMK2G, TBL1XR1, CCND1, MAPK8, MYC, PORCN, NOTUM, RBX1, PLCB3, CAMK2D, RHOA, CTBP1, NFATC2, RUVBL1, MAP3K7, RAC1
